Paper: PMC6641176
Gene lists read by software from the paper's tables and supplementary files (Rummagene). Names were converted to human gene symbols, whatever the organism studied; row order is not kept.

Column: ao7b00261.nxml--name
Caption: the appropriate gene fragment by polymerase chain reaction (PCR) using the oligonucleotides shown in **Table 4**  Oligonucleotides Used for Inserting Fragments of AqpZ into pKTopaH0H1-1H1-2H1-3H1-4H1-5H1-6
Genes (6): H1-1 H1-2 H1-3 H1-4 H1-5 H1-6
